Paper: PMC6213032
Source: Rummagene, which extracts columns of genes from supplementary tables. Genes are given as human symbols even where the study used another organism, and not in the table's order.

Column: nutrients-10-01404.nxml--Gene
Caption: on gene-diet interactions of physiologically relevant genes and dietary fat intake is presented in **Table 2**  Summary of gene-diet interactions between physiologically relevant variables of lipid and lipoprotein metabolism and dietary fat intake associated with blood lipidsReverse Cholesterol Transport PathwayCETPABCA1SFA and TG [108]LIPCAPOA1Total fat and HDL [108]Cellular Lipid Uptake PathwayAPOECD36LPLLipid/Lipoprotein Formation PathwayAPOA5Total fat and TG [90]FADS ComplexMLXIPLPPARAn-6 PUFA and TC, LDL [114]
Genes (10): ABCA1 APOA1 APOA5 APOE CD36 CETP LIPC LPL MLXIPL PPARA
